Gene lists read by software from the paper's tables and supplementary files (Rummagene). Names were converted to human gene symbols, whatever the organism studied; row order is not kept.

Genes (1767): AAGAB, ABCA1, ABCA13, ABCB6, ABHD16B, ABHD2, ABR, ABTB2, ACAP2, ACKR3, ACOT12, ACOT9, ACOXL, ACSL3, ACSL4, ACSM1, ACSS2, ACTA1, ACTG2, ACTR2, ACTR3, ACYP2, ADAM17, ADAM23, ADAMTS14, ADAMTS2, ADAMTS6, ADAP1, ADGRA1, ADGRB1, ADGRG1, ADO, ADRA1B, ADRB2, ADSL, AEBP2, AFAP1L2, AFF1, AFF2, AGFG1, AGFG2, AGXT2, AHCTF1, AHI1, AHR, AK2, AK4, AKAP13, AKAP7, AKIRIN1, AKIRIN2, AKR1C8, AKR1E2, AKTIP, ALDOA, ALKBH3, ALPK2, ALPP, ALX4, AMBRA1, AMHR2, AMN1, AMT, AMZ1, ANGEL2, ANK2, ANK3, ANKMY2, ANKRD10, ANKRD22, ANKRD28, ANKRD30BL, ANKRD46, ANKRD55, ANKS1A, ANO10, ANO7, ANTXR1, ANXA1, ANXA2, AOAH, AP1AR, AP3M1, APAF1, APBA2, APBB1IP, APOBEC3A_B, APOBEC3H, APOL6, AQP10, ARFGEF1, ARG1, ARHGAP12, ARHGAP15, ARHGAP26, ARHGAP31, ARHGAP33, ARHGAP45, ARHGEF16, ARHGEF33, ARID1B, ARID5B, ARK2N, ARL5A, ARMC2, ARNT, ARPC1A, ARPC5L, ARPP19, ASAH2, ASB1, ASCC1, ASF1A, ASNSD1, ASXL1, ASXL2, ATAD1, ATF7IP, ATG14, ATG5, ATG7, ATL3, ATM, ATP1B4, ATP2B4, ATP5F1B, ATP6V1C2, ATP8A1, ATP8B1, ATP8B4, ATXN1, AVEN, AVL9, AXIN2, AZIN2, B3GALNT2, B3GALT2, B3GNT5, B4GALT5, B4GALT6, BACH2, BAG2, BATF3, BCAT1, BCHE, BCL10, BCL2L13, BCL2L14, BCL6, BCL7A, BCL9, BCOR, BICD1, BLVRB, BLZF1, BMP10, BMS1, BNIP3L, BRCC3, BRINP2, BRWD3, BTAF1, BTBD9, BTG1, BTLA, BTRC, BUB3, BYSL, C10orf67, C12orf42, C16orf54, C17orf67, C1QA, C1QL1, C1orf105, C2CD4B, C2orf92, C4BPA, C4orf51, C6orf62, C6orf89, C7orf33, C9orf153, CA5B, CACNA1B, CALD1, CAMK1D, CAMK2D, CAMK2N1, CAMK4, CAMKMT, CAMSAP1, CAPN2, CAPZA1, CAPZA2, CARD11, CASC3, CASK, CASP12, CASP8AP2, CASR, CAV1, CBFB, CBL, CBLB, CBY2, CCDC102B, CCDC121, CCDC126, CCDC167, CCDC170, CCDC179, CCDC200, CCDC3, CCDC6, CCDC70, CCDC71L, CCDC88B, CCDC90B, CCDC91, CCL19, CCL24, CCL3, CCL5, CCN4, CCND1, CCND2, CCNI, CCNY, CCR6, CD109, CD164, CD274, CD302, CD40LG, CD44, CD55, CD59, CD70, CD83, CDAN1, CDC42EP3, CDC42SE2, CDC6, CDCA7L, CDH1, CDH23, CDH3, CDH4, CDK17, CDK5R1, CDK6, CDK8, CDKAL1, CDKL1, CDKN2B, CDV3, CEACAM8, CELF1, CENPM, CEP120, CEP20, CEP295, CEP70, CEP83, CEP95, CFAP20DC, CFAP210, CFAP299, CFAP46, CFAP68, CGA, CGN, CHAC2, CHCHD3, CHD7, CHML, CHMP4B, CHMP6, CHRNA2, CHST2, CHST3, CHST7, CHSY1, CIAO3, CISD2, CKM, CLDN20, CLEC16A, CLEC17A, CLEC18B, CLEC7A, CLIC5, CLIP4, CLOCK, CLSTN2, CLXN, CMPK1, CMSS1, CNIH1, CNKSR3, CNNM2, CNOT9, CNTNAP1, COA1, COBL, COL20A1, COL21A1, COL6A3, COMMD3-BMI1, COPB1, COPG2, COPRS, COQ8A, CORIN, CORO6, COX17, COX19, CP, CPD, CPEB2, CPLX2, CPLX3, CPM, CPQ, CR2, CRADD, CREB5, CREM, CRK, CRTAM, CRTC3, CRYBG1, CRYGS, CRYL1, CRYZ, CSDE1, CSF2, CSGALNACT2, CST7, CST8, CT55, CTH, CTLA4, CTNNB1, CTNNBIP1, CTNND2, CTNS, CTR9, CTRL, CTSC, CTSO, CTSV, CUL4B, CX3CL1, CX3CR1, CXCL11, CXCL13, CXCR3, CXCR4, CYB561, CYCS, CYP11A1, CYP7B1, CYRIB, CYSLTR2, CYTH3, DAPP1, DAZ2, DBT, DCAF10, DCHS1, DCP2, DCT, DCTD, DCTPP1, DCUN1D3, DDB2, DDHD1, DDX10, DDX31, DDX3X, DDX4, DDX60L, DENND3, DEPDC5, DGAT2L6, DGKD, DHRS1, DHRS12, DHRS13, DHRS2, DHX35, DHX36, DIO2, DIO3, DIP2B, DIPK1A, DIPK2B, DIS3L2, DIXDC1, DLK1, DLL1, DMAC2L, DMBX1, DMXL1, DNAAF11, DNAAF9, DNAH10, DNAH7, DNAI1, DNAI2, DNAJB7, DNAJC18, DNAJC5B, DNASE1L3, DNM3, DNMT3A, DOCK1, DOCK2, DOCK9, DPF3, DPH3, DPY19L4, DPYSL4, DRC3, DRD2, DRD3, DST, DTD2, DTHD1, DTL, DTNB, DTNBP1, DUSP10, DUSP12, DUSP16, DUSP22, DUSP4, DUSP5, DYNC1I2, DYNLRB2, DYNLT3, DYRK1A, DYRK2, DYSF, EBF1, EBI3, ECSIT, EEA1, EED, EFCAB10, EFCAB9, EFHB, EFNA5, EHD3, EHF, EIF2B3, EIF2S1, EIF3E, EIF3H, EIF4A2, EIF4B, EIF4E, EIF4EBP3, EIPR1, ELFN2, ELK3, ELMO1, ELOF1, ELOVL5, EMC3, EMILIN2, EML6, EMP1, EMP2, ENOX2, ENPP3, ENTHD1, EPAS1, EPB41, EPC1, EPC2, EPG5, EPHA10, ERCC2, ERI1, ERLIN1, ERMP1, ESM1, ETNK1, ETS1, ETV6, EVC, EXD3, EXOC2, EXOC4, EXPH5, EXT1, F5, FAAH2, FAM117B, FAM133B, FAM13B, FAM161A, FAM169A, FAM185A, FAM234B, FAM241A, FAM25A, FAM3C, FAM53B, FAM76B, FAM86B2, FAM9B, FANCL, FAR2, FARS2, FAS, FBLN5, FBXL20, FBXO17, FBXO32, FBXO48, FBXO9, FBXW4, FBXW8, FCSK, FDFT1, FDX1, FER, FERRY3, FETUB, FGD2, FGF18, FGF3, FGF9, FGFR2, FGGY, FGL2, FHAD1, FHIT, FHL1, FIGNL2, FKBP5, FKTN, FLG2, FLNB, FLVCR2, FMN1, FNBP1, FNBP4, FNDC3A, FNDC9, FOXB1, FOXC1, FOXJ3, FOXK1, FOXK2, FOXN3, FOXO3, FOXRED1, FRG1, FRMD1, FRYL, FSAF1, FSD1L, FSHR, FTHL17, FTL, GADD45A, GADL1, GAL3ST2, GALM, GALNT10, GALNT13, GALNT2, GALNT4, GALNT5, GAN, GAPVD1, GARIN2, GATA3, GATA5, GBF1, GBP1, GBP3, GCLC, GCNT1, GCNT7, GCSAM, GDF11, GDNF, GEM, GEMIN5, GEN1, GFI1, GGT6, GIMAP2, GINS2, GIPC2, GIT2, GJA10, GJD4, GK, GLDC, GLG1, GLI2, GLIPR1, GLIS1, GLIS3, GLOD5, GLS, GLUD2, GLUL, GM2A, GMDS, GNAZ, GNL2, GNPTAB, GNRH2, GOLGA1, GOLGA5, GOLGA8B, GOLGB1, GOLM2, GORASP2, GPAT3, GPATCH2, GPCPD1, GPD2, GPR107, GPR132, GPR143, GPR15, GPR150, GPR160, GPR173, GPR174, GPR25, GPR39, GPR87, GPRC5A, GPRIN2, GPRIN3, GRAMD2B, GRB2, GRHL3, GRHPR, GRIK3, GRIK4, GRIK5, GRIN2A, GRK3, GRK4, GSDME, GSG1, GSTA4, GTF2A1, GTF2F2, GTF3A, GTF3C6, GTSF1L, GZF1, HABP4, HACD2, HACD4, HAND1, HAO2, HAPSTR1, HAVCR2, HCAR2, HCFC2, HCRTR1, HDAC4, HDAC7, HDAC8, HDHD2, HDIP1, HECA, HECTD1, HECW1, HEMK2, HERPUD1, HERPUD2, HHAT, HHLA2, HIC1, HIKESHI, HINT3, HIPK2, HIVEP3, HK1, HLCS, HLF, HMCN1, HMG20A, HMGB3, HMGCR, HMGCS1, HMHB1, HMX1, HNRNPA3, HNRNPH2, HOMER1, HOOK3, HORMAD2, HP1BP3, HPRT1, HPSE, HROB, HS6ST1, HSF5, HSPH1, HTR6, HUS1B, HUWE1, ICA1, ICA1L, ICE2, ICOS, ID2, IDI1, IFFO2, IFI16, IFNG, IFT25, IGF2BP3, IGFL3, IGSF3, IL12RB2, IL13, IL17F, IL17REL, IL18R1, IL1B, IL1R1, IL1R2, IL1RAP, IL1RN, IL21R, IL23R, IL31RA, IL33, IL6ST, IMPACT, IMPG1, INAVA, ING3, INO80C, INO80D, INPP4A, INPP5A, INSM1, INTS6, IPCEF1, IQGAP2, IQSEC3, IRF2, IRF4, IRF5, IRF8, IRS2, IRX1, ITGA1, ITGAD, ITGAE, ITGB1, ITM2B, ITPRID2, IZUMO1R, JADE3, JAG1, JAK2, JAML, JARID2, JCAD, JPH3, KAT2B, KAT6A, KAT6B, KBTBD3, KCNC3, KCNC4, KCNE2, KCNG1, KCNH8, KCNIP2, KCNJ12, KCNMB1, KCTD18, KCTD19, KCTD4, KCTD6, KDM4C, KDM5C, KDM6A, KIAA1671, KIDINS220, KIF13B, KIF1B, KIF2A, KIFBP, KLF11, KLF12, KLF13, KLF15, KLF2, KLF3, KLF6, KLF7, KLHDC7A, KLHDC7B, KLHL32, KLHL38, KLRD1, KLRG1, KMT2A, KMT2C, KNDC1, KPNA1, KPNB1, KRABD4, KRR1, KRT7, KSR1, LAMTOR3, LANCL2, LAT, LATS1, LATS2, LBR, LCN9, LCORL, LDAH, LDB3, LDLRAD4, LEF1, LGALS9C, LGMN, LHPP, LHX2, LIPF, LIX1, LMBR1, LMF2, LMNB1, LMO2, LMOD3, LOC728392, LRATD2, LRBA, LRFN4, LRPPRC, LRRC17, LRRC70, LRRC8B, LRRC8C, LRRCC1, LRRN3, LSM1, LSM11, LUC7L2, LUZP1, LUZP2, LY75, LY75-CD302, LY96, LYPLAL1, LYST, LYZL2, MAB21L2, MACO1, MAD1L1, MAF, MAJIN, MAK, MALSU1, MAML3, MAN2C1, MANBA, MANBAL, MAOA, MAP2K3, MAP3K14, MAP3K20, MAP3K7, MAP3K8, MAP3K9, MAP4K1, MAP4K3, MAP4K4, MAP4K5, MAP6, MAPK1, MAPK6, MAPK8, MARCHF4, MARCKS, MARVELD3, MAS1, MAST4, MAX, MB21D2, MBIP, MBNL1, MCF2L2, MCM10, MCM6, MCMBP, MDFIC, ME2, ME3, MED13, MED27, MED9, MEF2D, MEOX1, MESD, MFAP2, MFGE8, MGARP, MGP, MGST2, MIA3, MICAL2, MID1IP1, MID2, MIIP, MINAR2, MLANA, MMD, MMP20, MMS22L, MNAT1, MNMIP1, MOCS2, MPP1, MPP7, MREG, MRPL1, MRPL15, MRPL36, MRPL53, MRPS10, MRPS31, MRPS6, MSI2, MTAP, MTCH2, MTDH, MTMR1, MTMR12, MTMR2, MTMR6, MTMR9, MTREX, MTRR, MTSS1, MUC5B, MUC6, MYB, MYC, MYCBP, MYCBP2, MYL9, MYLIP, MYO10, MYO1E, MYO5A, MYO9B, MYOF, MYOM2, MYORG, NAA25, NAALADL2, NAB1, NABP1, NAMPT, NAP1L1, NAPB, NAPSA, NAT10, NBPF1, NBPF10, NBPF20, NBPF6, NCAPG2, NCBP1, NCKAP1L, NCOA1, NCOA3, NCOA7, NCS1, NDST1, NDUFA11, NDUFA12, NDUFAF2, NDUFAF4, NDUFS5, NDUFV2, NEB, NEDD9, NEK1, NEK6, NETO2, NEURL1, NEURL3, NFATC1, NFATC2, NFIA, NFIL3, NFKB1, NFKB2, NFKBIA, NFX1, NHLRC3, NIBAN1, NIF3L1, NIFK, NIN, NINJ1, NIPA1, NIPAL1, NIPAL4, NIT1, NKX6-2, NKX6-3, NLGN4Y, NLK, NLN, NMB, NMBR, NME1, NME4, NME9, NOP14, NOP2, NOTCH2, NOTCH2NLA, NOX3, NPAT, NPR2, NPY4R, NQO1, NR2C1, NR2E3, NR3C1, NR4A3, NR5A2, NRBF2, NRG1, NRIP3, NRP1, NRXN3, NSMAF, NSMCE2, NSUN7, NT5C1A, NT5C2, NT5E, NTN1, NTRK2, NUCB2, NUDT19, NUMB, NUMBL, NUP153, NUP210L, NUS1, NXNL2, NXPE4, OASL, OAT, OAZ2, OCIAD2, ODF1, OGDH, OGDHL, OLA1, OLIG2, OLIG3, OR11H12, OR2F2, OR4E2, ORC2, ORMDL1, OSBPL1A, OSBPL3, OSTF1, OTUD1, OTUD7B, OXCT1, P2RX4, P2RY4, PABIR1, PACSIN2, PAG1, PALLD, PARD6B, PARP11, PARP14, PARP15, PARP16, PARP2, PARP6, PBRM1, PCED1B, PCSK9, PCYT1B, PDCD1LG2, PDCD6IP, PDE2A, PDE4B, PDE4DIP, PDE7A, PDE8A, PDK3, PDLIM5, PDP1, PDPR, PDS5B, PDSS2, PEBP1, PEX13, PEX2, PFKFB3, PFKP, PGAM1, PGAP1, PGK1, PHACTR2, PHC3, PHLDA1, PHLPP1, PHOX2A, PHTF2, PIGL, PIK3CB, PIK3R5, PILRA, PITPNC1, PITX1, PJA2, PKN2, PKP4, PLA1A, PLAAT5, PLAC1, PLAT, PLB1, PLBD1, PLCXD2, PLD4, PLEKHA6, PLEKHA7, PLEKHG7, PLGRKT, PLIN2, PLK1, PLXNA1, PLXNA4, PLXNC1, PMAIP1, PMEPA1, PMF1, PMFBP1, PNMA1, PNOC, PODXL, POGZ, POLI, POLR3C, POMT2, POTEA, POTEH, POU2AF1, POU2F1, POU5F1B, PPA2, PPCDC, PPIAL4D, PPIB, PPIF, PPIH, PPME1, PPP1CC, PPP1R2, PPP3CA, PPP3CB, PRAG1, PRDM1, PRDM14, PREP, PRF1, PRIM2, PRKCA, PRKCB, PRKCI, PRKCQ, PRKDC, PRKRIP1, PRM1, PRMT7, PRPF18, PRPF40A, PRPS1, PRPSAP2, PRSS23, PRSS3, PRTG, PSMA1, PSMA2, PSMA6, PSME4, PSPC1, PSTPIP1, PTAFR, PTCD2, PTEN, PTGER2, PTGER4, PTGIS, PTP4A2, PTPN1, PTPN11, PTPRA, PTPRE, PTPRG, PTPRJ, PTPRK, PTTG2, PUM2, PVRIG, PWWP2A, PYGB, PYURF, QPCT, QTGAL, R3HDM2, RAB11FIP2, RAB35, RAB3C, RAB40C, RAB44, RABGEF1, RABGGTA, RAD51B, RADX, RAI14, RAMP3, RAP1B, RAP1GAP2, RAP2B, RAPGEF1, RAPGEF6, RAPH1, RAPSN, RASA2, RASGEF1B, RASGRP1, RASGRP4, RASL11B, RBKS, RBM17, RBM19, RBM26, RBM3, RBM33, RBM44, RBMS3, RD3, RDX, REEP3, REG3G, RERE, RERGL, REV3L, RFC5, RFT1, RFTN1, RFX3, RGS13, RGS19, RGS3, RGS9, RHBDD1, RHBDL3, RHOH, RIF1, RIMS3, RIOX2, RLBP1, RLIM, RLN1, RMDN2, RMI2, RNF111, RNF114, RNF152, RNF185, RNF32, RNF38, RNF41, RNLS, RNPC3, RO60, RORA, RPA3, RPA4, RPGRIP1L, RPL35A, RPS15A, RPS6KA3, RPS6KA5, RPTOR, RRAS2, RREB1, RRM1, RSL24D1, RSPH3, RTKN2, RTL3, RTL9, RTN1, RTN3, RUMY4, RYBP, S100A16, S100A2, S100G, S1PR1, SACK1A, SACK1C, SALL3, SAMD4A, SAMD4B, SAMD9, SAMD9L, SAP130, SAR1B, SATB1, SAV1, SAYSD1, SCAF4, SCAI, SCAMP5, SCAPER, SCARB1, SCN5A, SDCBP2, SDHAF2, SEC11C, SEC22B, SEC24B, SEC31A, SEC31B, SEC61B, SEC63, SEL1L, SERAC1, SERPIND1, SERTAD2, SETDB1, SFI1, SFMBT2, SFR1, SFRP2, SFSWAP, SFXN1, SGCE, SGIP1, SGPL1, SGPP2, SH2D1A, SH2D4A, SH3BP5, SH3KBP1, SH3RF2, SHC4, SHH, SHISAL2A, SHOC1, SHQ1, SHROOM2, SIAH1, SIDT2, SIK3, SIL1, SIX3, SKOR1, SLA, SLC12A8, SLC13A1, SLC13A2, SLC15A1, SLC16A11, SLC16A4, SLC19A2, SLC1A1, SLC1A2, SLC1A4, SLC24A2, SLC25A19, SLC25A51, SLC26A3, SLC26A8, SLC2A2, SLC30A7, SLC35B1, SLC35E4, SLC35F5, SLC38A1, SLC38A2, SLC39A10, SLC39A8, SLC3A2, SLC41A2, SLC45A1, SLC5A1, SLC60A1, SLC60A2, SLC6A13, SLC6A6, SLC7A5, SLC9A2, SLC9A7, SLC9A8, SLF2, SLMAP, SMAD3, SMAD7, SMAP2, SMARCA2, SMCO3, SMG6, SMIM11, SMIM20, SMIM29, SMIM30, SMKR1, SMLR1, SMNDC1, SMS, SMTNL2, SMURF1, SMYD3, SND1, SNRNP48, SNTB2, SNX18, SNX4, SNX9, SOCS6, SOD1, SORBS1, SOX1, SOX21, SOX4, SP3, SP4, SPAG1, SPAG6, SPATA4, SPIN1, SPINT4, SPMIP7, SPR, SPTLC2, SPX, SREBF1, SREBF2, SRGAP2C, SRGN, SRP54, SS18L1, SS18L2, SSBP3, SSPN, SSTR5, ST6GALNAC4, STAG2, STAMBP, STARD13, STARD8, STAT3, STAT4, STAU2, STBD1, STIM2, STK17B, STK24, STK35, STK38L, STK39, STRADB, STRIP2, STRN, STT3B, STX11, STX17, STX18, STX19, STX1A, STX8, STXBP5, SUCLG2, SULF2, SUMF1, SUPT3H, SUPT7L, SYCE1L, SYCP3, SYNJ2, SYT14, SYT15, SYTL3, TAB2, TADA2A, TAF1B, TAF9B, TAMM41, TANK, TARS2, TAS2R43, TASL, TASOR2, TAX1BP1, TBATA, TBC1D22A, TBC1D22B, TBC1D23, TBC1D31, TBC1D4, TBC1D5, TBL1X, TBL1XR1, TBPL2, TBX21, TBXAS1, TCERG1L, TCF20, TENT5C, TEP1, TERB2, TET2, TET3, TEX13C, TEX44, TG, TGFB3, TGFBR3, TGIF1, THAP11, THBS4, THEM4, THEM5, THSD1, TIMD4, TIMM9, TIMP4, TINCR, TLNRD1, TM4SF20, TM9SF3, TMBIM6, TMC1, TMCC3, TMED7, TMED8, TMEM100, TMEM131L, TMEM135, TMEM169, TMEM170B, TMEM181, TMEM209, TMEM212, TMEM213, TMEM242, TMEM245, TMEM248, TMEM26, TMEM273, TMEM45B, TMEM64, TMEM67, TMOD1, TMOD3, TMPRSS11B, TMPRSS13, TMPRSS6, TMPRSS7, TMTC2, TMTC3, TNFAIP1, TNFAIP3, TNFRSF11A, TNFRSF8, TNFSF10, TNFSF11, TNFSF14, TNIP2, TNIP3, TNP1, TNPO3, TNRC6A, TOX, TP53BP1, TP53I11, TP63, TPCN2, TPH2, TPRG1, TPTE, TRABD2A, TRAF3, TRAF5, TRAF7, TREML2, TRERF1, TRIB1, TRIB2, TRIM36, TRIM38, TRIM43, TRMO, TRMT44, TRMT6, TRPM7, TSEN15, TSEN2, TSNAX, TSPAN13, TSPAN14, TSPAN5, TTC28, TTC34, TTC39B, TTC39C, TTC7B, TTF2, TTI1, TTPAL, TVP23A, TWSG1, TXK, TXLNB, TXLNG, TYW2, TYW5, UBAP2L, UBASH3B, UBE2F, UBE2L3, UBE2R2, UBE2Z, UBL3, UBR2, UBR5, UCP3, UGP2, UIMC1, ULK4, UNC45A, UQCRC1, USP1, USP11, USP12, USP24, USP32, USP43, USP48, USP53, USP6NL, USP9X, USP9Y, UST, UTP11, UTRN, UTY, UXT, VPREB1, VPS13D, WBP1L, WDFY1, WDFY2, WDPCP, WDR24, WDR4, WDR7, WDR70, WEE1, WFS1, WNK1, WSB2, WWOX, WWTR1, XAGE1A, XCL1, XCR1, XIAP, XKRX, XPNPEP1, XPO5, XPO7, XPR1, XRN1, XYLT1, YIPF2, YIPF6, YPEL1, YPEL2, YWHAG, YWHAQ, ZBED2, ZBED6, ZBTB17, ZBTB21, ZBTB38, ZC3H12C, ZC3H14, ZC3H18, ZCCHC2, ZCRB1, ZDHHC14, ZEB1, ZFAND3, ZFP36L1, ZFP91, ZFR, ZFY, ZFYVE1, ZIC2, ZMPSTE24, ZMYM2, ZMYND11, ZNF212, ZNF217, ZNF219, ZNF251, ZNF254, ZNF281, ZNF282, ZNF292, ZNF319, ZNF337, ZNF354C, ZNF407, ZNF438, ZNF446, ZNF524, ZNF595, ZNF687, ZNF703, ZNF716, ZNF718, ZNF735, ZNF770, ZNF79, ZNF800, ZNF831, ZNF85, ZNG1B, ZPLD1, ZSCAN25, ZYG11A
Column: 41598_2023_32256_MOESM3_ESM.xlsx-ATAC-seq_stim-vs-rest-Unnamed_12
Caption: Treg cells in response to stimulation (Fig. 4a, Supplementary Fig. 7 and Supplementary Table **2**)  Supplementary Information 3

Genes (1055): ABCA2, ABCA5, ABCA7, ABCC10, ABCC5, ABHD2, ABRACL, ACAD10, ACP1, ADAM10, ADAM17, ADAM8, ADAMTSL3, ADCY7, ADGRE5, ADIPOR1, AFF1, AGAP6, AGRN, AHCTF1, AHDC1, AHNAK, AKAP1, AKAP11, AKAP13, AKAP9, ALDH18A1, ALG10B, ALKBH7, ALMS1, ANAPC15, ANKRD11, ANKRD12, ANKRD26, ANKRD36, ANKRD36C, ANLN, ANO9, AP3S1, APC, APLP2, APP, ARF1, ARFGEF1, ARHGAP21, ARHGAP35, ARHGDIB, ARID1A, ARID4A, ARID4B, ARL10, ARL2, ARL6IP4, ARLN, ARMCX4, ARPC2, ASCC3, ASH1L, ASPA, ASPM, ASXL2, ATAD1, ATAD2, ATAD5, ATG2B, ATM, ATOX1, ATP11A, ATP11C, ATP13A1, ATP2A2, ATP2A3, ATP2B1, ATP2B4, ATP5F1E, ATP5MC2, ATP5MF, ATP5MK, ATP5PF, ATP6V1F, ATP7A, ATP8A1, ATR, ATRN, ATRX, ATXN1L, AVEN, BACC1, BATF, BAZ2A, BAZ2B, BBLN, BCL7B, BCL7C, BCL9L, BCLAF1, BCOR, BIRC6, BLOC1S1, BLTP1, BOD1L1, BOLA3, BPNT2, BPTF, BRCA1, BRCA2, BRD1, BRI3, BRIP1, BRK1, BRWD1, BRWD3, BTAF1, BTF3, BUD31, C12orf57, C12orf75, C19orf53, C1QTNF6, C21orf58, CACNA1I, CALU, CAPN15, CAPRIN2, CASP8AP2, CCAR1, CCDC14, CCDC18, CCDC186, CCDC47, CCDC88A, CCDC88B, CCDC88C, CCNI, CCNL1, CCNT2, CCPG1, CD109, CD46, CDC26, CDC50A, CDK12, CDK2AP1, CDK2AP2, CELSR3, CEMIP2, CENPC, CENPE, CENPF, CEP135, CEP152, CEP162, CEP170B, CEP192, CEP290, CEP295, CEP350, CEP83, CEP85L, CEPT1, CFAP68, CFAP69, CHCHD2, CHCHD5, CHD1, CHD2, CHD6, CHD9, CHML, CHMP4B, CHPF2, CHRAC1, CIAO2A, CIB2, CIC, CIT, CKAP5, CKS2, CLCN3, CLCN6, CLCN7, CLIP1, CLPP, CLSTN1, CLSTN3, CMC4, CNNM4, CNOT12, CNTRL, COA3, COA4, COA8, COMMD6, COX14, COX5A, COX6B1, COX7A2L, COX7C, COX8A, CPAP, CPD, CPLANE1, CRAMP1, CREBBP, CREBZF, CRIM1, CRYBG3, CSF1, CWC22, DAG1, DAP, DBI, DENND4C, DGCR2, DGCR6L, DGKE, DGKH, DHCR24, DIAPH1, DICER1, DIDO1, DMAC1, DMTF1, DMXL1, DNAH1, DNAJB14, DNAJC13, DNAJC16, DNAJC3, DNHD1, DNM1, DOCK10, DOCK11, DOP1A, DOT1L, DUSP23, DYNC1H1, DYNLL1, DYNLRB1, EBLN2, ECE1, ECHS1, EDEM3, EDF1, EDRF1, EEA1, EEF1B2, EEF1G, EIF2AK3, EIF3A, EIF3L, EIF4EBP1, EIF4G3, EIPR1, ELK1, ELMOD2, ELOB, ELOF1, EMC1, EMD, EME2, ENDOD1, ENPP4, ENTPD4, EP300, EP400, EPM2AIP1, ERAP1, ERCC5, ERH, ERN1, ESCO1, ESYT1, ETAA1, EXTL3, F5, FABP5, FAF2, FAM156A, FAM184A, FAM193B, FAM234B, FAM89B, FANCM, FAU, FBXO41, FIBP, FKBP14, FKBP1A, FKRP, FKTN, FLNA, FLNB, FNBP4, FOXK1, FRYL, FTH1, FTL, FUNDC2, GABARAP, GABBR1, GADD45GIP1, GALNT2, GALNT7, GANAB, GARRE1, GATAD2B, GCC2, GCHFR, GEN1, GGCT, GGT7, GIGYF1, GLG1, GLRX5, GLTP, GNAS, GNB2, GNG10, GNG5, GNS, GOLGA4, GOLGA8A, GOLGB1, GON4L, GPAM, GPATCH2L, GPR107, GPR155, GPX1, GPX4, GRN, GSDMB, GTF3A, GTF3C1, GUK1, GXYLT1, GYPC, H3-3A, H6PD, HACD3, HAPLN3, HCFC1, HCFC1R1, HDDC2, HECTD1, HECTD4, HELZ2, HERC1, HERC2, HIC2, HIGD2A, HINT1, HIVEP1, HIVEP2, HIVEP3, HMGCR, HRH1, HSP90B1, HSPA13, HSPA5, HSPB1, HSPG2, HUWE1, HYOU1, IAH1, ICAM1, ICE1, IFI27L2, IGBP1, IGF1R, IGF2R, IGSF8, IGSF9B, IL11RA, IL17RA, IL18R1, IL21R, IL2RB, IL4R, IL6R, IL6ST, INTS2, IQGAP1, IQGAP2, IQGAP3, IQSEC1, ISCA1, ISOC2, ITGA3, ITGA6, ITGAL, ITGAV, ITGB1BP1, ITGB8, ITPR1, ITPR2, ITPR3, ITPRIP, ITSN2, JMJD1C, JOSD2, JRK, JTB, KAT6A, KAT6B, KCNC3, KCNC4, KCNK6, KDM2A, KDM6B, KIAA0825, KIDINS220, KIF14, KIF15, KIF20B, KIF21B, KMT2A, KMT2B, KMT2C, KMT2D, KMT2E, KNL1, KNTC1, KRT10, KTN1, KXD1, L3MBTL1, LAG3, LAMP2, LAMTOR1, LAMTOR2, LAMTOR5, LAX1, LBR, LCMT1, LCOR, LDLR, LEMD3, LENG8, LIF, LMAN1, LMBRD2, LMLN, LMTK2, LMTK3, LNPEP, LOC400499, LPCAT1, LRBA, LRIG2, LRP5, LRRC28, LRRC32, LSM1, LSM10, LSM12, LSM3, LSR, LTAP1, LTBP3, LTN1, LY6G5B, LY75, LY75-CD302, LYST, MACF1, MACO1, MAD2L2, MAF1, MAN2A1, MAN2A2, MANEA, MAP3K9, MAPK8IP3, MARCHF2, MARCHF6, MAST4, MCRIP1, MCUB, MDN1, MDP1, MEA1, MED13, MED8, MEGF8, METTL26, METTL9, MFAP3, MGA, MGAT5, MIA2, MIA3, MICAL3, MIDEAS, MIF, MINPP1, MIPOL1, MIS18BP1, MKI67, MMP24OS, MOGS, MPC1, MPV17L, MRPL14, MRPL18, MRPL37, MRPL40, MRPL53, MRPL57, MRPL9, MRPS33, MTCL2, MTFP1, MTR, MTX3, MYCBP2, MYL6, MYL6B, MYLK3, MYO9A, MYO9B, MYORG, MYSM1, MZT2B, N4BP2, N4BP2L2, NAA16, NABP2, NBEAL1, NBEAL2, NBPF10, NBPF12, NBPF14, NBPF19, NBPF26, NCSTN, NDUFA1, NDUFAF2, NDUFAF3, NDUFB10, NDUFC1, NDUFS5, NEMP1, NENF, NFAT5, NFE2L1, NFE2L3, NIN, NIPBL, NKD1, NKTR, NLGN3, NLRC3, NME2, NOL8, NOP10, NOTCH1, NOTCH2, NPC1, NPHP3, NPIPB12, NR2C1, NSD1, NUDT1, NUMA1, NUP210, NUTF2, OAZ1, OBSCN, ODF2L, ODR4, OGT, OR5AS1, OS9, OST4, OVCA2, P2RX7, P2RY8, PABPC1L, PARD6A, PARK7, PARL, PARP14, PAXBP1, PBXIP1, PCBP2, PCF11, PCM1, PCNT, PCNX1, PCNX3, PCSK7, PCYOX1, PCYOX1L, PDAP1, PDCD5, PDE3B, PDIA4, PDS5B, PEF1, PFDN1, PFDN2, PFDN5, PFN1, PGAP1, PGGHG, PHF3, PHIP, PIBF1, PIEZO1, PIGG, PIGN, PIGO, PIK3C2A, PIK3R4, PKD1, PKN2, PLBD2, PLEC, PLOD3, PLXNA1, PLXNA3, PNISR, PNN, POFUT1, POFUT2, POGLUT1, POLQ, POLR1D, POLR2I, POLR2J, POLR2J3, POLR2K, POMT1, POR, PPDPF, PPFIA4, PPP1CA, PPP1R12A, PPP1R9B, PRADC1, PRDX2, PRDX5, PRDX6, PRF1, PRKDC, PRKRA, PRP4K, PRPF40A, PRR12, PRR13, PRR14L, PRRC2C, PRRT3, PSAP, PSMB7, PSMD8, PTAR1, PTPMT1, PTPRC, PTPRJ, QSER1, QSOX1, QSOX2, RAB11FIP2, RAB33A, RACK1, RAD23A, RAD50, RAI1, RANBP2, RANBP6, RAPGEF2, RAPGEF6, RB1CC1, RBAK, RBBP6, RBM26, RBX1, REL, RESF1, REV3L, RFX7, RHOA, RHOG, RICTOR, RIF1, RNF149, RNF213, RNF7, RNPC3, ROCK1, ROCK2, RPL10, RPL10A, RPL11, RPL12, RPL13, RPL14, RPL15, RPL17, RPL18, RPL18A, RPL19, RPL21, RPL22, RPL23, RPL23A, RPL24, RPL27, RPL28, RPL29, RPL3, RPL30, RPL31, RPL32, RPL35, RPL35A, RPL36, RPL36A, RPL37, RPL39, RPL4, RPL41, RPL5, RPL6, RPL7, RPL8, RPLP0, RPN2, RPS10, RPS11, RPS12, RPS13, RPS14, RPS15, RPS15A, RPS16, RPS18, RPS19BP1, RPS2, RPS20, RPS24, RPS25, RPS27, RPS28, RPS29, RPS3, RPS5, RPS6, RPS6KB2, RPS7, RPS8, RRBP1, RREB1, RSF1, RSKR, RSRP1, RWDD1, S100A10, S100A11, S100A6, SACS, SAP18, SASS6, SC5D, SCAF11, SEC31B, SEC61B, SEC63, SEL1L, SELENOI, SEM1, SEMA4C, SENP6, SERF2, SERGEF, SERINC5, SETD1A, SETD1B, SETD2, SETD5, SETX, SF3B5, SGO2, SGSH, SH3BGRL3, SH3PXD2A, SHPRH, SKI, SKIC3, SLA2, SLC11A2, SLC12A2, SLC16A3, SLC16A7, SLC23A2, SLC25A6, SLC26A2, SLC2A1, SLC30A7, SLC33A1, SLC35F5, SLC38A1, SLC38A10, SLC38A2, SLC39A10, SLC39A6, SLC45A4, SLC46A1, SLC4A2, SLC4A7, SLC5A3, SLC6A6, SLC7A1, SLC7A5, SLC7A6, SLC9A1, SLC9A6, SLC9A8, SLCO4A1, SLFN12L, SLK, SLMAP, SLX4, SMC2, SMC3, SMC4, SMC5, SMC6, SMCHD1, SMG1, SMIM29, SNRNP25, SNRPD2, SNU13, SNX14, SNX3, SOAT1, SORL1, SOS1, SPEN, SPG21, SPG7, SPN, SPOCK2, SPPL2B, SPTAN1, SPTBN1, SPTLC2, SQLE, SRCAP, SREBF1, SREK1, SRM, SRP14, SRRM2, SS18L2, SSBP1, SSNA1, SSU72, ST8SIA4, STAG2, STARD9, STIM2, STMP1, STOML2, SUCO, SUGP2, SUMO1, SUMO2, SUMO3, SUN1, SUN2, SUSD6, SV2A, SVIL, SYNE2, SYNE3, SYNGAP1, SYVN1, SZT2, TAF1, TAOK1, TASOR2, TCF20, TCIRG1, TET2, TET3, TFPI, TFRC, TGOLN2, THOC2, TIGD1, TIMM8B, TLN1, TM9SF2, TM9SF3, TM9SF4, TMA7, TMEM126A, TMEM131, TMEM131L, TMEM168, TMEM181, TMEM183A, TMEM209, TMEM219, TMEM245, TMEM256, TMEM258, TMEM43, TMEM63A, TMEM63B, TMEM67, TMEM87A, TMEM87B, TMEM94, TMF1, TMSB10, TMTC3, TMX3, TNFRSF10A, TNFRSF10B, TNFRSF1B, TNFRSF9, TNRC18, TNRC6B, TNRC6C, TOMM22, TOMM5, TOMM6, TOP2B, TPCN1, TPGS2, TPR, TPRG1L, TPT1, TRAPPC1, TRIM52, TRIM56, TRIM66, TRIP11, TRPM7, TRRAP, TSC1, TSPAN14, TSR3, TTBK2, TTC14, TTC3, TTLL3, TUBGCP6, TUT4, TUT7, TXNDC17, U2SURP, UBA52, UBAP1L, UBE2D2, UBE2E3, UBE2L3, UBE2L6, UBE2V1, UBE4A, UBN2, UBR2, UBR3, UBR4, UBR5, UFC1, UFL1, UGGT1, ULK1, UNC5CL, UQCR10, UQCRB, USF3, USP24, USP34, USP9X, USP9Y, UTP20, UTRN, UXT, VCL, VEGFB, VPS13A, VPS13B, VPS13C, VPS13D, VTI1B, WASHC4, WDHD1, WDR44, WDR90, WNK1, WSB2, XIAP, XRCC2, XRN1, XTBD1, XYLT2, YBX1, YJEFN3, YLPM1, YTHDC2, ZBED5, ZBED6, ZBTB11, ZBTB37, ZBTB38, ZBTB40, ZC3H13, ZC3H4, ZCCHC14, ZDBF2, ZDHHC11, ZEB1, ZFC3H1, ZFHX2, ZFYVE16, ZGRF1, ZKSCAN8, ZMAT1, ZMAT5, ZMYM2, ZNF107, ZNF141, ZNF160, ZNF182, ZNF292, ZNF316, ZNF318, ZNF33A, ZNF37A, ZNF471, ZNF493, ZNF507, ZNF518A, ZNF594, ZNF605, ZNF638, ZNF646, ZNF699, ZNF708, ZNF714, ZNF737, ZNF761, ZNF808, ZNF829, ZNF841, ZNF91, ZZEF1
Column: 41598_2023_32256_MOESM3_ESM.xlsx-RNA-seq_ATAC-SN-vs-Whole-Unnamed_1
Caption: Treg cells in response to stimulation (Fig. 4a, Supplementary Fig. 7 and Supplementary Table **2**)  Supplementary Information 3

Genes (1061): ABCA2, ABCA5, ABCA7, ABCC10, ABCC5, ABHD2, ABRACL, ACAD10, ACP1, ADAM10, ADAM17, ADAM32, ADAM8, ADAMTSL3, ADCY7, ADGRE5, ADIPOR1, AFF1, AGAP6, AGRN, AHCTF1, AHDC1, AHNAK, AKAP1, AKAP11, AKAP13, AKAP9, ALDH18A1, ALG10B, ALKBH7, ALMS1, ANAPC15, ANKRD11, ANKRD12, ANKRD26, ANKRD36, ANKRD36C, ANLN, ANO9, AP3S1, APC, APLP2, APP, ARF1, ARFGEF1, ARHGAP21, ARHGAP35, ARHGDIB, ARID1A, ARID4A, ARID4B, ARL10, ARL2, ARL6IP4, ARLN, ARMCX4, ARPC2, ASCC3, ASH1L, ASPA, ASPM, ASXL2, ATAD1, ATAD2, ATAD5, ATG2B, ATM, ATOX1, ATP11A, ATP11C, ATP13A1, ATP2A2, ATP2A3, ATP2B1, ATP2B4, ATP5F1E, ATP5MC2, ATP5MF, ATP5MK, ATP5PF, ATP6V1F, ATP7A, ATP8A1, ATR, ATRN, ATRX, ATXN1L, AVEN, BACC1, BATF, BAZ2A, BAZ2B, BBLN, BCL7B, BCL7C, BCL9L, BCLAF1, BCOR, BDP1, BIRC6, BLOC1S1, BLTP1, BOD1L1, BOLA3, BPNT2, BPTF, BRCA1, BRCA2, BRD1, BRI3, BRIP1, BRK1, BRWD1, BRWD3, BTAF1, BTF3, BUD31, C12orf57, C12orf75, C19orf53, C1QTNF6, C21orf58, CACNA1I, CALU, CAPN15, CAPRIN2, CASP8AP2, CCAR1, CCDC14, CCDC18, CCDC186, CCDC47, CCDC88A, CCDC88B, CCDC88C, CCDC92, CCNI, CCNL1, CCNT2, CCPG1, CD109, CD46, CDC26, CDC50A, CDK12, CDK2AP1, CDK2AP2, CELSR3, CEMIP2, CENPC, CENPE, CENPF, CEP135, CEP152, CEP162, CEP170B, CEP192, CEP290, CEP295, CEP350, CEP83, CEP85L, CEPT1, CFAP68, CFAP69, CHCHD2, CHCHD5, CHD1, CHD2, CHD6, CHD9, CHML, CHMP4B, CHPF2, CHRAC1, CIAO2A, CIB2, CIC, CISD3, CIT, CKAP5, CKS2, CLCN3, CLCN6, CLCN7, CLIP1, CLPP, CLSTN1, CLSTN3, CMC4, CNNM4, CNOT12, CNTRL, COA3, COA4, COA8, COMMD6, COX14, COX5A, COX6B1, COX7A2L, COX7C, COX8A, CPAP, CPD, CPLANE1, CRAMP1, CREBBP, CREBZF, CRIM1, CRYBG3, CSF1, CTSO, CWC22, DAG1, DAP, DBI, DENND4C, DGCR2, DGCR6L, DGKE, DGKH, DHCR24, DIAPH1, DICER1, DIDO1, DMAC1, DMTF1, DMXL1, DNAH1, DNAJB14, DNAJC13, DNAJC16, DNAJC3, DNHD1, DNM1, DOCK10, DOCK11, DOP1A, DOT1L, DUSP23, DYNC1H1, DYNLL1, DYNLRB1, EBLN2, ECE1, ECHS1, EDEM3, EDF1, EDRF1, EEA1, EEF1B2, EEF1G, EIF2AK3, EIF3A, EIF3L, EIF4EBP1, EIF4G3, EIPR1, ELK1, ELMOD2, ELOB, ELOF1, EMC1, EMD, EME2, ENDOD1, ENPP4, ENTPD4, EP300, EP400, EPM2AIP1, ERAP1, ERCC5, ERH, ERN1, ESCO1, ESYT1, ETAA1, EXTL3, F5, FABP5, FAF2, FAM156A, FAM184A, FAM193B, FAM234B, FAM89B, FANCM, FAU, FBXO41, FIBP, FKBP14, FKBP1A, FKRP, FKTN, FLNA, FLNB, FNBP4, FOXK1, FRYL, FTH1, FTL, FUNDC2, GABARAP, GABBR1, GADD45GIP1, GALNT2, GALNT7, GANAB, GARRE1, GART, GATAD2B, GCC2, GCHFR, GEN1, GGCT, GGT7, GIGYF1, GLG1, GLRX5, GLTP, GNAS, GNB2, GNG10, GNG5, GNS, GOLGA4, GOLGA8A, GOLGB1, GON4L, GPAM, GPATCH2L, GPR107, GPR155, GPX1, GPX4, GRN, GSDMB, GTF3A, GTF3C1, GUK1, GXYLT1, GYPC, H3-3A, H6PD, HACD3, HAPLN3, HCFC1, HCFC1R1, HDDC2, HECTD1, HECTD4, HELZ2, HERC1, HERC2, HIC2, HIGD2A, HINT1, HIVEP1, HIVEP2, HIVEP3, HMGCR, HRH1, HSP90B1, HSPA13, HSPA5, HSPB1, HSPG2, HUWE1, HYOU1, IAH1, ICAM1, ICE1, IFI27L2, IGBP1, IGF1R, IGF2R, IGSF8, IGSF9B, IL11RA, IL17RA, IL18R1, IL21R, IL2RB, IL4R, IL6R, IL6ST, INTS2, IQGAP1, IQGAP2, IQGAP3, IQSEC1, ISCA1, ISOC2, ITGA3, ITGA6, ITGAL, ITGAV, ITGB1BP1, ITGB8, ITPR1, ITPR2, ITPR3, ITPRIP, ITSN2, JMJD1C, JOSD2, JRK, JTB, KAT6A, KAT6B, KCNC3, KCNC4, KCNK6, KDM2A, KDM6B, KIAA0825, KIDINS220, KIF14, KIF15, KIF20B, KIF21B, KMT2A, KMT2B, KMT2C, KMT2D, KMT2E, KNL1, KNTC1, KRT10, KTN1, KXD1, L3MBTL1, LAG3, LAMP2, LAMTOR1, LAMTOR2, LAMTOR5, LAX1, LBR, LCMT1, LCOR, LDLR, LEMD3, LENG8, LIF, LMAN1, LMBRD2, LMLN, LMTK2, LNPEP, LPCAT1, LRBA, LRIG2, LRP5, LRRC28, LRRC32, LSM1, LSM10, LSM12, LSM3, LSR, LTAP1, LTBP3, LTN1, LY6G5B, LY75, LY75-CD302, LYST, MACF1, MACO1, MAD2L2, MAF1, MAN2A1, MAN2A2, MANEA, MAP3K9, MAPK8IP3, MARF1, MAST4, MCRIP1, MCUB, MDN1, MDP1, MEA1, MED13, MED8, MEGF8, METTL26, METTL9, MFAP3, MGA, MGAT5, MIA2, MIA3, MICAL3, MIDEAS, MIF, MINPP1, MIPOL1, MIS18BP1, MKI67, MMP24OS, MOGS, MPC1, MPV17L, MRPL14, MRPL18, MRPL37, MRPL40, MRPL53, MRPL57, MRPL9, MRPS33, MT-CO2, MT-ND3, MTCL2, MTFP1, MTR, MTX3, MYCBP2, MYL6, MYL6B, MYLK3, MYO9A, MYO9B, MYORG, MYSM1, MZT2B, N4BP2, N4BP2L2, NAA16, NABP2, NAIP, NBEAL1, NBEAL2, NBPF10, NBPF12, NBPF14, NBPF19, NBPF26, NCSTN, NDUFA1, NDUFAF2, NDUFAF3, NDUFB10, NDUFC1, NDUFS5, NEMP1, NENF, NFAT5, NFE2L1, NFE2L3, NIN, NIPBL, NKD1, NKTR, NLGN3, NLRC3, NME2, NOL8, NOP10, NOTCH1, NOTCH2, NPC1, NPHP3, NPIPB12, NR2C1, NSD1, NUDT1, NUMA1, NUP210, NUTF2, OAZ1, OBSCN, ODF2L, ODR4, OGT, OR5AS1, OS9, OST4, OVCA2, P2RX7, P2RY8, PABPC1L, PARD6A, PARK7, PARL, PARP14, PAXBP1, PBXIP1, PCBP2, PCF11, PCM1, PCNT, PCNX1, PCNX3, PCSK7, PCYOX1, PCYOX1L, PDAP1, PDCD5, PDE3B, PDIA4, PDS5B, PEF1, PFDN1, PFDN2, PFDN5, PFN1, PGAP1, PGGHG, PHF3, PHIP, PIBF1, PIEZO1, PIGG, PIGN, PIGO, PIK3C2A, PIK3R4, PKD1, PKN2, PLBD2, PLEC, PLOD3, PLXNA1, PLXNA3, PNISR, PNN, POFUT1, POFUT2, POGLUT1, POLQ, POLR1D, POLR2A, POLR2I, POLR2J, POLR2J3, POLR2K, POMT1, POR, PPDPF, PPFIA4, PPP1CA, PPP1R12A, PPP1R9B, PRADC1, PRDX2, PRDX5, PRDX6, PRF1, PRKDC, PRKRA, PRP4K, PRPF40A, PRR12, PRR13, PRR14L, PRRC2B, PRRC2C, PRRT3, PSAP, PSMB7, PSMD8, PTAR1, PTPMT1, PTPRC, PTPRJ, QSER1, QSOX1, QSOX2, RAB11FIP2, RAB33A, RACK1, RAD23A, RAD50, RAI1, RANBP2, RANBP6, RAPGEF2, RAPGEF6, RB1CC1, RBAK, RBBP6, RBM26, RBX1, REL, RESF1, REV3L, RFX7, RHOA, RHOG, RICTOR, RIF1, RNF149, RNF7, RNPC3, ROCK1, ROCK2, RPL10, RPL10A, RPL11, RPL12, RPL13, RPL14, RPL15, RPL17, RPL18, RPL18A, RPL19, RPL21, RPL22, RPL23, RPL23A, RPL24, RPL27, RPL28, RPL29, RPL3, RPL30, RPL31, RPL32, RPL35, RPL35A, RPL36, RPL36A, RPL37, RPL39, RPL4, RPL41, RPL5, RPL6, RPL7, RPL8, RPLP0, RPN2, RPS10, RPS11, RPS12, RPS13, RPS14, RPS15, RPS15A, RPS16, RPS18, RPS19BP1, RPS2, RPS20, RPS24, RPS25, RPS27, RPS28, RPS29, RPS3, RPS5, RPS6, RPS6KB2, RPS7, RPS8, RRBP1, RREB1, RSF1, RSKR, RSRP1, RWDD1, S100A10, S100A11, S100A6, SACS, SAP18, SASS6, SC5D, SCAF11, SEC31B, SEC61B, SEC63, SEL1L, SELENOI, SEM1, SEMA4C, SENP6, SERF2, SERGEF, SERINC5, SETD1A, SETD1B, SETD2, SETD5, SETX, SF3B5, SGO2, SGSH, SH3BGRL3, SH3PXD2A, SHPRH, SKI, SKIC3, SLA2, SLC11A2, SLC12A2, SLC16A3, SLC16A7, SLC23A2, SLC25A6, SLC26A2, SLC2A1, SLC30A7, SLC33A1, SLC35F5, SLC38A1, SLC38A10, SLC38A2, SLC39A10, SLC39A6, SLC45A4, SLC46A1, SLC4A2, SLC4A7, SLC5A3, SLC6A6, SLC7A1, SLC7A5, SLC7A6, SLC9A1, SLC9A6, SLC9A8, SLCO4A1, SLFN12L, SLK, SLMAP, SLX4, SMC2, SMC3, SMC4, SMC5, SMC6, SMCHD1, SMG1, SMIM29, SNRNP25, SNRPD2, SNU13, SNX14, SNX3, SOAT1, SORL1, SOS1, SPEN, SPG21, SPG7, SPN, SPOCK2, SPPL2B, SPTAN1, SPTBN1, SPTLC2, SQLE, SRCAP, SREBF1, SREK1, SRM, SRP14, SRRM2, SS18L2, SSBP1, SSNA1, SSU72, ST8SIA4, STAG2, STARD9, STIM2, STMP1, STOML2, SUCO, SUGP2, SUMO1, SUMO2, SUMO3, SUN1, SUN2, SUSD6, SV2A, SVIL, SYNE2, SYNE3, SYNGAP1, SYVN1, SZT2, TAF1, TAOK1, TASOR2, TCF20, TCIRG1, TET2, TET3, TFPI, TFRC, TGOLN2, THOC2, TIGD1, TIMM8B, TLN1, TM9SF2, TM9SF3, TM9SF4, TMA7, TMEM126A, TMEM131, TMEM131L, TMEM168, TMEM181, TMEM183A, TMEM209, TMEM219, TMEM245, TMEM256, TMEM258, TMEM43, TMEM63A, TMEM63B, TMEM67, TMEM87A, TMEM87B, TMEM94, TMF1, TMSB10, TMTC3, TMX3, TNFRSF10A, TNFRSF10B, TNFRSF1B, TNFRSF9, TNRC18, TNRC6B, TNRC6C, TOMM22, TOMM5, TOMM6, TOP2B, TPCN1, TPGS2, TPR, TPRG1L, TPT1, TRAPPC1, TRIM52, TRIM56, TRIM66, TRIP11, TRPM7, TRRAP, TSC1, TSPAN14, TSR3, TTBK2, TTC14, TTC3, TTLL3, TUBGCP6, TUT4, TUT7, TXNDC17, U2SURP, UBA52, UBAP1L, UBE2D2, UBE2E3, UBE2L3, UBE2L6, UBE2V1, UBE4A, UBN2, UBR2, UBR3, UBR4, UBR5, UFC1, UFL1, UGGT1, ULK1, UNC5CL, UQCR10, UQCRB, USF3, USP24, USP34, USP9X, USP9Y, UTP20, UTRN, UXT, VCL, VEGFB, VPS13A, VPS13B, VPS13C, VPS13D, VTI1B, WASHC4, WDHD1, WDR44, WDR90, WNK1, WSB2, XIAP, XRCC2, XRN1, XTBD1, XYLT2, YBX1, YJEFN3, YLPM1, YTHDC2, ZBED5, ZBED6, ZBTB11, ZBTB37, ZBTB38, ZBTB40, ZC3H13, ZCCHC14, ZDBF2, ZDHHC11, ZEB1, ZFC3H1, ZFHX2, ZFYVE16, ZGRF1, ZKSCAN8, ZMAT1, ZMAT5, ZMYM2, ZNF107, ZNF117, ZNF141, ZNF160, ZNF182, ZNF292, ZNF316, ZNF318, ZNF33A, ZNF37A, ZNF471, ZNF493, ZNF507, ZNF518A, ZNF594, ZNF605, ZNF638, ZNF646, ZNF699, ZNF708, ZNF714, ZNF761, ZNF808, ZNF829, ZNF841, ZNF91, ZZEF1
Column: 41598_2023_32256_MOESM3_ESM.xlsx-RNA-seq_ATAC-SN-vs-Whole-Unnamed_2
Caption: Treg cells in response to stimulation (Fig. 4a, Supplementary Fig. 7 and Supplementary Table **2**)  Supplementary Information 3

Paper: PMC10073253
